Paper: PMC5780125
Source: Rummagene, which extracts columns of genes from supplementary tables. Genes are given as human symbols even where the study used another organism, and not in the table's order.

Column: mmr-17-01-0186.nxml--Genes
Caption: in descending order according to their weight values. The top 10 candidate pathogenic genes (**Table I**)  Top 10 candidate pathogenic genes of primary myelofibrosisEP300NPYVWFTIMP2RALAUBR5LTFHBA2RAF1PON2
Genes (10): EP300, HBA2, LTF, NPY, PON2, RAF1, RALA, TIMP2, UBR5, VWF
